Paper: PMC8610149
Source: Rummagene, which extracts columns of genes from supplementary tables. Genes are given as human symbols even where the study used another organism, and not in the table's order.

Column: cbm-18-966.nxml--Target
Caption: **Table 1**  Selected results of clinical studies on CAR-T-cellsCD19CD22BCMACD30CD7
Genes (5): TNFRSF8, CD7, CD22, CD19, TNFRSF17
